Paper: PMC10254875
Gene lists read by software from the paper's tables and supplementary files (Rummagene). Names were converted to human gene symbols, whatever the organism studied; row order is not kept.

Column: molecules-28-04422.nxml--Guest
Caption: binding strength of H1-H3 to these guests was quantitatively estimated by 1H NMR titration (**Table 3**)  Association constants (Ka) for the host–guest complexes of biphenarenes with different guestsG1G2G3G4G5G6G7G8G9G10
Genes (6): BAG6, C6orf47, CLIC1, GPANK1, MSH5, PRB3
